Gene lists read by software from the paper's tables and supplementary files (Rummagene). Names were converted to human gene symbols, whatever the organism studied; row order is not kept.

Genes (6): UHRF1, DDX39A, PABPC1, DNMT1, EZR, DDX39B
Column: ADVS-13-e08525-s001.pdf-0-Gene_name

Paper: PMC12884805
